Paper: PMC6891468
Source: Rummagene, which extracts columns of genes from supplementary tables. Genes are given as human symbols even where the study used another organism, and not in the table's order.

Column: molecules-24-04023.nxml--Zeolite_Sample
Caption: zeolite samples from the Chiloara quarry measured using the TD-AAS technique are shown in **Table 4**  Concentrations of total Hg (µg kg−1) measured in zeolite samples from the Chilioara deposit by TD-AAS and cold vapor atomic fluorescence spectrometry (CV-AFS) methods (n = 3 parallel measurements). Legend: RSD, relative standard deviationAverage ± st. dev. (µg kg−1)C1C2C3C4C5C6C7C8C9C10C11C12C13C14C15Average
Genes (10): C5, C3, C9, SUPT20H, C6, C4A, PLAC8, C12orf57, C2, C7
